Source: Rummagene, which extracts columns of genes from supplementary tables. Genes are given as human symbols even where the study used another organism, and not in the table's order.

Genes (6): C5 C7 C3 C2 C4A C6
Column: v1.xml-Table_1-Event

Paper: PMC3143247
